Paper: PMC10224979 (part 2 of 2)
Source: Rummagene, which extracts columns of genes from supplementary tables. Genes are given as human symbols even where the study used another organism, and not in the table's order.

Column: 41598_2023_35468_MOESM4_ESM.xlsx-696_up_protein_coding_genes-Unnamed_3
Caption: Overall, 24,636 genes were extracted from the 60,**1**  Supplementary Information 4
Genes (682): A2M ABCA6 ABCB1 ACCS ACKR1 ADAM12 ADAM28 ADAM33 ADAMTS12 ADAMTS7 ADAMTSL4 ADCY2 ADCY6 ADGRA2 ADGRA3 ADGRB2 ADGRE2 ADORA1 AEBP1 AFAP1 AGAP5 AGAP6 AGAP9 AGRN AIF1 AK5 AKAP12 ALAS2 ALDH3B1 ALOX5AP ALPK2 ALX4 AMZ1 ANGPT1 ANK2 ANK3 ANKAR ANKH ANKMY1 ANKRD1 ANKRD23 ANKRD33B ANKRD53 ANKRD61 ANTXR1 ANTXR2 AOX1 APBA2 APELA APLN APOC1 APOL1 APOL3 APOL4 ARHGAP18 ARHGAP28 ARL17B ARVCF ARX ATOH8 ATP11A ATP6V0A4 BAMBI BDKRB2 BDNF BGN BIVM BMP1 BMP3 BMP6 BOC BRICD5 BSN BST1 BST2 C1QA C1QB C1QC C1QTNF1 C1QTNF6 C1RL C2 C3 C4A CA1 CACNA1F CACNB4 CAD CADM3 CALHM2 CAPN6 CASTOR2 CBX8 CCDC136 CCDC154 CCDC188 CCDC68 CCDC69 CCDC80 CCND2 CCNI2 CCR1 CD14 CD163 CD200 CD74 CD93 CDC42EP1 CDC7 CDH11 CDH24 CDK6 CDON CELF6 CEMIP CEP295NL CES3 CES4A CFAP144 CFAP44 CFAP46 CFAP54 CFAP70 CFAP90 CFH CFI CHEK2 CHI3L1 CHST6 CLDN15 CLDN2 CLEC2D CLEC5A CLHC1 CLIC6 CLSTN3 CMKLR1 CNTN3 COCH COL1A1 COL26A1 COL3A1 COL4A1 COL4A2 COL5A1 COL6A1 COL6A2 COL8A1 CORO1A CPLANE1 CPLANE2 CPVL CRB2 CROCC CRYBB2 CRYGS CSF1R CSF2RB CST1 CST2 CST4 CTHRC1 CTSA CXCR6 CYBB CYBC1 CYBRD1 CYP24A1 CYP27A1 CYP2D6 CYTH4 DAAM2 DAB1 DCDC2 DCLK1 DDX60 DDX60L DECR2 DENND6B DEPP1 DFFB DGKI DIRAS3 DISP1 DMBT1 DNAAF4 DNAH6 DOCK8 DTX4 DYNC2H1 EBF4 ECHDC2 ECM2 EDDM13 EDN3 EDNRA EFEMP1 ELMOD2 ENPEP EPCIP EPS8 ERAP2 ERCC6L ESM1 EVI2B EXD3 EZHIP F5 FAM174B FAM227A FAM234A FAP FBN1 FCER1G FCGR1A FCGR2B FCGR3A FGD3 FGF17 FGF9 FGL2 FGR FHL2 FLRT1 FLRT2 FMNL1 FN1 FRY FRZB FUT2 GABRE GALNT1 GALNT10 GALNT14 GALNT7 GATA6 GBP2 GBP4 GDF5 GDPD5 GFRA1 GGT5 GLIPR2 GNB3 GNS GOLGA8M GOLGA8O GOLM1 GPC3 GPC4 GPR171 GPR34 GPR65 GPRIN2 GPX7 GPX8 GRAMD2A GRAP2 GSC GUCY1A2 H3C3 H6PD HAMP HBA1 HBA2 HBB HCK HDAC4 HEG1 HEMGN HERC6 HHIPL1 HLA-DPA1 HLA-DRA HLA-DRB1 HLCS HNMT HSD17B2 HSPG2 HTR1D ICA1 IFI30 IFI44 IFI44L IFITM2 IFITM3 IGF1 IGFBP2 IGFBP4 IGFBP7 IGIP IGSF6 IL10RB IL15 IL4I1 IQCE IQSEC3 ITGA11 ITGA3 ITGAX ITGB2 ITGB8 ITIH5 JADE2 JAK3 JAZF1 KCNE3 KCNIP2 KCNQ4 KCNT2 KIFC3 KISS1 KLHDC7A KLHL4 KRT7 KRT80 KRT81 L3MBTL3 LAMA5 LAMP3 LAPTM5 LCAT LCNL1 LDLRAD4 LGALS9 LILRB2 LIME1 LIPT2 LMX1B LOC102723475 LOC102724652 LOC107983987 LOX LOXL1 LRP5 LRRC32 LRRC37A LTBP2 LXN LY75 LY75-CD302 LYN LYVE1 LYZ MADCAM1 MAP1LC3C MAP3K12 MAPK11 MAPK12 MARCO MARVELD1 MAST3 MATN3 MAVS MCAM MCC MCOLN2 MCOLN3 MDFIC MDK MEGF6 MELTF MEST METTL24 MFAP2 MGAT3 MGP MLKL MLLT1 MME MMP2 MMP25 MMP9 MNDA MORC4 MOXD1 MPEG1 MRC1 MRGPRF MRI1 MS4A4A MS4A7 MSMP MSR1 MT-ND3 MT-ND6 MVB12B MYBPH MYO18A MYO1G MYRF NALF1 NCF4 NCKAP5 NDST1 NEB NEGR1 NEK6 NEURL1B NKD2 NMI NNMT NOX4 NPAS3 NPM2 NPR3 NREP NRP1 NSUN7 NTN3 NTN4 NUTM2A NXPE4 ODF2L OLFML2B OLFML3 OR51E2 OR52B6 OSMR OXTR P2RY14 P3H2 PABPC1L PACS1 PADI2 PALLD PALM2AKAP2 PAPSS2 PAQR8 PARP12 PARP4 PARP9 PCDH10 PCDHAC2 PCP4 PCSK1 PCSK6 PDE10A PDE11A PDE5A PDGFB PDGFRB PDPN PDZRN4 PEAR1 PGGHG PHLDB1 PIEZO2 PIK3AP1 PKD2 PLAC9 PLCB2 PLEKHA4 PLEKHG1 PLEKHG4B PLEKHH1 PLGLB2 PLTP PLXNA1 PLXND1 PNMA2 POGLUT3 POSTN POTEC PPP1R9A PRDM6 PREX1 PRICKLE1 PRICKLE4 PRKCH PROS1 PRR15 PRR16 PRR4 PRR5L PRSS23 PSTPIP1 PTK7 PTPRJ PTPRU PXDN PXMP4 RAB11FIP1 RAB11FIP3 RAB11FIP4 RAB36 RAB40A RABL2A RARRES1 RARRES2 RASGRF2 RASGRP2 RBFOX1 RCAN1 RDH10 RDH5 RECK RECQL4 RGL2 RGS22 RHOJ RIPK3 RNASE1 RNASEL RNF112 RNF113B RNF135 RNF207 RNPEPL1 SAA1 SAMHD1 SASH3 SCCPDH SCIMP SCN8A SCRG1 SCUBE3 SEC31B SELENON SELL SELPLG SEMA4F SEMA5A SERPINA1 SERPINA3 SERPINB4 SETBP1 SEZ6L2 SFI1 SFXN2 SGK2 SH3RF3 SHOX SHROOM1 SHROOM4 SKP2 SLC11A1 SLC13A4 SLC15A3 SLC16A12 SLC16A9 SLC18A2 SLC26A4 SLC27A6 SLC2A10 SLC2A5 SLC34A3 SLC40A1 SLC43A3 SLC44A2 SLC46A1 SLC6A20 SLF1 SMAD6 SNED1 SPAG17 SPAG6 SPARC SPATA17 SPDYE1 SPDYE11 SPDYE2 SPDYE3 SPDYE6 SPDYE8 SPDYE9 SPEG SPI1 SPIDR SPINT1 SPP1 SPTB SPTBN5 SQOR SRPX2 ST3GAL5 STAB1 STAG3 STAT2 STOX2 SULF1 SULF2 SULT1A4 SUSD2 SVEP1 SYNE3 SYT12 SYT15 TAS2R13 TAS2R20 TAS2R3 TAS2R4 TBC1D10C TBC1D16 TBX1 TBXA2R TCIRG1 TCTN1 TENM2 TENM3 TENM4 TGFB2 TGFB3 THBD THBS2 THBS3 THEMIS2 THSD4 TIA1 TIMP1 TINAGL1 TIPE2 TMEM130 TMEM254 TMEM35B TMEM45A TMEM63A TMEM80 TNC TNFRSF11B TNFRSF1B TNFRSF25 TNS3 TP53I11 TPCN2 TPM1 TRAIP TRANK1 TREM2 TRIM17 TRIM6-TRIM34 TRIM65 TRPV1 TSHR TSNAXIP1 TSPAN18 TSPAN4 TTLL3 TTLL4 TTYH1 TTYH3 TYRO3 TYROBP UBA7 UPP2 USP17L2 USP18 VCAN VLDLR VSIG1 VSIG10L2 VSIG4 VSIR VWA2 WNT4 XAF1 XRCC3 XYLT1 YPEL4 ZBED8 ZBTB3 ZCCHC24 ZDHHC12 ZFP82 ZKSCAN7 ZNF117 ZNF135 ZNF214 ZNF273 ZNF454 ZNF469 ZNF493 ZNF528 ZNF624 ZNF660 ZNF662 ZNF671 ZNF681 ZNF785 ZNF793 ZNF98 ZNF99

Column: 41598_2023_35468_MOESM4_ESM.xlsx-1010_down_protein_coding_genes-Supplementary_file_1_DEGs_FECD_vs_Control
Caption: Overall, 24,636 genes were extracted from the 60,**1**  Supplementary Information 4
Genes (1001): A4GALT ABHD5 ACADSB ACHE ADAMTS1 ADAMTS4 ADGRF4 ADIRF ADK ADM ADM5 ADRA2A ADRB1 AHCTF1 AHCYL1 AHSA1 AK1 AKIRIN2 AKR1B1 AKR1B10 AKR1C1 AKR1C2 AKR1C3 ALAS1 ALDH1A1 ALDH3A1 ALDOC ALKBH5 AMD1 AMIGO2 AMPD3 ANGPTL4 ANKRD22 ANKRD34A ANKRD37 ANXA8 ANXA8L1 AOC2 AOC3 AP1S2 APLP1 APOBEC3A APOBEC3B AQP1 AQP3 AREG ARF4 ARF6 ARG2 ARHGAP20 ARHGAP24 ARID5A ARL14 ARL4D ARL5B ARL6IP1 ARTN ATF3 ATF4 ATG101 ATOSB ATP1B1 ATP5F1B ATP5F1D ATP5MK ATP6V1G2 ATPAF1 B3GNT8 BAAT BAG3 BAG5 BAZ1A BBC3 BCAS2 BCCIP BCL2L12 BEND5 BEX2 BEX5 BHLHE40 BHLHE41 BIRC3 BLOC1S2 BMAL1 BMP2 BMP7 BNIPL BPGM BRD2 BTG1 BYSL BZW1 C11orf68 C11orf96 C1orf116 C2CD4A C2CD4B C3orf52 C6orf132 CA10 CA3 CALML3 CALY CAPNS2 CASZ1 CCDC59 CCDC71L CCDC85B CCDC86 CCK CCNE1 CCNG2 CCNL1 CCNYL1 CCT2 CCT5 CD44 CDC42EP2 CDC42EP3 CDC42EP4 CDCP1 CDH1 CDH13 CDK17 CDKN1A CDKN1B CDKN2AIP CDKN2D CDR2 CDR2L CDT1 CEBPA CEBPB CEND1 CFAP210 CHAC1 CHD1 CHD2 CHEK1 CHIC2 CHML CHMP1B CILP2 CITED4 CKB CKMT1A CKS2 CLCA2 CLCA4 CLCF1 CLDN1 CLDN4 CLDN7 CLEC2B CLP1 CMC2 CNTF CNTN4 COBLL1 COL17A1 COL7A1 COQ10B COX5B COX7A1 COX7B CP CPAMD8 CPEB2 CPXM2 CRABP1 CRABP2 CRACDL CRIP1 CRKL CRLF1 CRTAC1 CRY1 CRYAB CRYBG1 CRYBG2 CSF3 CSRNP1 CSRP2 CTH CTSV CX3CL1 CXCL1 CXCL17 CXCL2 CXCL3 CXCL8 CYCS CYLD CYP1A1 CYP1B1 CYP27B1 CYP4F11 CYP51A1 CYSTM1 DACT3 DAPL1 DBF4 DBNDD1 DCC DCT DCUN1D3 DCXR DDIT3 DDIT4 DDIT4L DDX21 DDX3X DEDD2 DENND2C DENND5A DGCR6 DIAPH1 DLL4 DMRTA2 DNAJA1 DNAJA2 DNAJB1 DNAJB11 DNAJB4 DNAJB5 DNAJB6 DNAJB9 DNTTIP2 DPM1 DRAP1 DSC2 DSC3 DSEL DSG1 DSG2 DSG3 DSP DUSP14 DUSP5 DUSP6 DUSP7 DYNC1LI1 EDAR EEF1A2 EFHD1 EFHD2 EFNA3 EFNB1 EFNB2 EGF EGLN3 EHD1 EHF EID3 EIF1 EIF1B EIF2AK3 EIF4A2 EIF4A3 EIF4E EIF5 ELF3 ELK3 ELL ELL2 ELL3 ELOVL5 EMC6 EMD EMP1 EMP2 EPGN EPHA2 EPHB1 EPHB3 EPOP EPPK1 EPS8L1 ERICH5 ERO1B ERRFI1 ESRP1 ETF1 ETS1 EVA1A EVPL EZH2 EZR F3 FA2H FABP5 FAM110C FAM222A FAM53C FAT2 FBXO2 FBXO30 FBXW7 FCGR2A FEM1C FERMT2 FGF2 FGFBP1 FGFR3 FKBP4 FKBPL FLRT3 FOSL1 FOXO3 FOXP2 FOXQ1 FSCN1 FTH1 FTL FXYD3 G0S2 G6PD GABPB1 GADD45A GADD45B GADD45G GALNT9 GALR2 GAP43 GARIN5B GBE1 GCC1 GCH1 GCLM GDF15 GDF9 GEM GHITM GJB2 GJB3 GJB4 GJB5 GJB6 GJB7 GLA GLYATL1 GLYATL2 GNA13 GNAI1 GNL3 GOT1 GPHA2 GPR3 GPR61 GRB10 GRB7 GRHL1 GRHL3 GRID1 GRPEL1 GSPT1 GTF2B GTF2F2 GTPBP4 H1-10 H1-2 H1-4 H2AC16 H2AC25 H2AX H2AZ1 H2BC15 H2BC18 H2BC21 H2BC26 H3-3B H4C16 H4C3 H4C8 HABP4 HAPSTR1 HAUS2 HAUS8 HBEGF HCAR2 HCAR3 HDAC5 HDGF HDX HES1 HIF3A HIGD1A HILPDA HK1 HK2 HLX HMCES HMGA1 HMGCR HMGCS1 HMOX1 HNRNPAB HNRNPF HNRNPH3 HPCAL1 HSD11B1 HSD17B8 HSPA14 HSPA1A HSPA1B HSPA2 HSPA4L HSPA5 HSPA9 HSPB1 HSPE1-MOB4 HSPH1 ICAM1 ID2 IDH3A IDI1 IER3 IER5 IFFO2 IFIT2 IFITM10 IFRD1 IGLON5 IL11 IL1RN IL20RB IL23A IL6 ILF2 ILRUN ING1 INHBA INSIG1 INTS6 INTS6L IPMK IRAK2 IRF1 IRF6 IRS2 IRS4 ISCA1 ISOC1 ITPKC ITPRIP IVNS1ABP JAK1 JMJD6 JPT1 JUND KATNA1 KBTBD2 KBTBD8 KCNE4 KCNJ2 KCNK1 KCTD4 KCTD9 KDM3A KDM6B KDM7A KHDC4 KHDRBS3 KIAA0513 KIF1A KIF21A KLF10 KLF11 KLF16 KLF5 KLF9 KLHL15 KLHL21 KPNA2 KPNA4 KRT12 KRT13 KRT14 KRT15 KRT16 KRT17 KRT24 KRT3 KRT4 KRT5 KRT6A LAD1 LAMB3 LGALSL LIF LMNA LMO4 LOC102724428 LONRF3 LPXN LRATD1 LRIF1 LRRC8A LRRFIP2 LRRN3 LSAMP LURAP1L LUZP1 LY6D LYAR LYPD3 MAD2L1BP MAFF MAFG MAL2 MALL MANF MAP1A MAP1B MAP1LC3B2 MAP2 MAP2K1 MAP3K8 MAPK6 MAPRE1 MARCKSL1 MARK1 MARS2 MAT2A MCHR1 MCL1 ME1 MED26 MEIS1 MEX3A MEX3B MFSD2A MIMS1 MLF1 MLLT11 MMP3 MN1 MOAP1 MPC1 MPC2 MPZL2 MRGPRX3 MRPS24 MSMO1 MSX1 MSX2 MT1X MT3 MTFP1 MTHFD2 MTHFD2L MTSS1 MUC15 MUC16 MUC21 MUC22 MXD1 MXRA7 MYC MYH14 N4BP3 NAA50 NAB2 NAMPT NDRG1 NDUFAF4 NDUFB9 NECTIN4 NEDD4L NEDD9 NEFH NEFL NEFM NES NET1 NFE2L2 NFIL3 NFKB2 NFKBIA NFKBIB NFKBID NFKBIE NFKBIZ NGDN NKAPL NKX3-1 NOB1 NOCT NOG NOLC1 NOP16 NOP2 NOS2 NOVA1 NQO1 NR1D1 NR4A2 NR4A3 NRARP NRIP1 NRIP3 NTRK2 NUDT11 NUDT15 NUFIP1 NUP153 NUP62CL NXF1 NXT1 ODC1 OPCML OR2H2 OSER1 OSGIN1 OTUB2 OTUD1 OVOL1 PALS2 PARD6B PATE2 PAX6 PCDH1 PCF11 PCP4L1 PCSK5 PDCD4 PDK4 PDXP PEDS1 PEG10 PEG3 PELO PERP PFDN2 PFKFB3 PFKFB4 PGAM1 PGD PHF13 PHF23 PHLDA1 PHLDA2 PIM2 PIR PITHD1 PKP1 PKP3 PLA2G2A PLAUR PLCH2 PLIN2 PLIN3 PLPP1 PLPPR5 PMAIP1 PNMA8B PNP PNPLA8 PNRC1 POF1B POLE3 POLR1E POLR1G PPIF PPM1D PPP1R14C PPP1R15A PPP1R15B PPP1R18 PPP2CA PPP3R1 PPP4R3A PPTC7 PRDX1 PRELID3B PROM2 PRRG4 PRRX1 PRSS8 PSAT1 PSMD2 PSME3 PSME4 PTGS2 PTN PTP4A1 PTTG1 PTX3 PVALB PYCR1 PYGO2 RAB1A RAB21 RAB32 RAB33A RAB38 RAB3A RAB5IF RAB8B RAB9A RABGEF1 RAC3 RAET1G RAI2 RALYL RAN RAP2B RASD1 RASGEF1B RASSF1 RASSF8 RASSF9 RB1CC1 RBBP6 RBM8A RBP7 RCOR1 REL RELA RELB RELT RFXAP RGMA RGS16 RGS4 RHEB RHOB RHOF RHOV RHPN2 RIPK2 RIPK4 RIT1 RLF RLIM RND3 RNF103 RNF11 RNF113A RNF114 RNF122 RNF138 RNF19B RNF39 RNF6 RP2 RPAP3 RPL22L1 RPS26 RPS6KA5 RRAGD RRAS2 RRM2B RSBN1 RSRC2 RUSC2 RYBP S100A14 S100A16 S100A2 S100A3 S1PR3 SACK1A SACK1B SASH1 SAT1 SBDS SCAND3 SCEL SCML1 SDC1 SDC4 SDCBP SDCBP2 SDE2 SDF2L1 SDHA SEC24A SELENOK SEMA7A SERP1 SERPINB2 SERPINB5 SERPINE1 SERTAD1 SERTAD2 SERTAD3 SERTM1 SESN2 SFMBT2 SFN SFPQ SGK1 SH3GL3 SIRT1 SIX4 SLC15A4 SLC16A1 SLC25A33 SLC25A44 SLC38A2 SLC39A14 SLC41A1 SLC4A7 SLC7A1 SLC7A11 SLC8A3 SLCO3A1 SMAGP SMN2 SMOX SMTN SMURF2 SNAI1 SNAPC1 SNIP1 SNRPB SOCS1 SOD3 SOWAHC SOX15 SOX7 SOX9 SP4 SPAG9 SPARCL1 SPINK5 SPRR1B SPRR2A SPRY2 SPSB1 SPTY2D1 SPX SQLE SQSTM1 SRF SRSF2 SRSF3 SRXN1 ST14 STC1 STIP1 STK26 STX11 STX3 SULT2B1 SYAP1 SYT8 TACR2 TACSTD2 TAF13 TAF4B TAF7 TALDO1 TBCC TCEA3 TCEAL2 TCP1 TENT5A TENT5B TFAP2A TFAP2C TFE3 TFG TGFA TGIF1 THOC6 TIAM1 TICAM1 TIFA TIGD3 TIMM17A TIMM23 TIPARP TMED5 TMEM102 TMEM107 TMEM11 TMEM132C TMEM40 TMEM74B TMOD1 TMPRSS11D TMPRSS4 TNFAIP3 TNFRSF10A TNFRSF10D TNNI2 TNS4 TOB1 TOB2 TOPORS TOR1AIP1 TOX4 TP63 TPPP TPPP3 TRA2B TRIB1 TRIM16 TRIM29 TRIM36 TRMT10C TRPV3 TSC22D2 TSC22D3 TSPYL2 TUBA1C TUBA4A TUBB2A TUBB4B TUSC1 TWIST1 TWNK TXLNG TXN TXNRD1 U2AF1 UAP1 UBAP1 UBC UBE2D1 UBE2D3 UBE2M UBE2N UBE2S UCHL3 UCN2 UCP1 UFM1 UGDH UNC5B UPK1B UPK3BL1 UPK3BL2 UQCC4 UQCRB UQCRC1 UQCRFS1 UQCRH USP10 USP2 USP38 UTP18 VAPA VAT1L VAV3 VBP1 VDR VEGFA VPS37B WASF3 WBP11 WDR43 WDR47 WEE1 WNT11 WTAP XBP1 XDH XKR9 YAF2 YARS1 YPEL5 YRDC YWHAG YWHAQ YWHAZ YY1AP1 ZBTB2 ZBTB21 ZBTB43 ZBTB7B ZBTB9 ZC3H12A ZEB1 ZFAND2A ZFAND5 ZFP36L1 ZFP37 ZFP91 ZNF143 ZNF165 ZNF223 ZNF281 ZNF296 ZNF304 ZNF367 ZNF385D ZNF503 ZNF574 ZNF593 ZNF597 ZNF614 ZNF622 ZNF703 ZNF750 ZNG1C ZNRD2 ZPR1 ZSWIM4

Column: 41598_2023_35468_MOESM4_ESM.xlsx-1010_down_protein_coding_genes-Unnamed_3
Caption: Overall, 24,636 genes were extracted from the 60,**1**  Supplementary Information 4
Genes (999): A4GALT ABHD5 ACADSB ACHE ADAMTS1 ADAMTS4 ADGRF4 ADIRF ADK ADM ADM5 ADRA2A ADRB1 AHCTF1 AHCYL1 AHSA1 AK1 AKIRIN2 AKR1B1 AKR1B10 AKR1C1 AKR1C2 AKR1C3 ALAS1 ALDH1A1 ALDH3A1 ALDOC ALKBH5 AMD1 AMIGO2 AMPD3 ANGPTL4 ANKRD22 ANKRD34A ANKRD37 ANXA8 ANXA8L1 AOC2 AOC3 AP1S2 APLP1 APOBEC3A APOBEC3B AQP1 AQP3 AREG ARF4 ARF6 ARG2 ARHGAP20 ARHGAP24 ARID5A ARL14 ARL4D ARL5B ARL6IP1 ARTN ATF3 ATF4 ATG101 ATOSB ATP1B1 ATP5F1B ATP5F1D ATP5MK ATP6V1G2 ATPAF1 B3GNT8 BAAT BAG3 BAG5 BAZ1A BBC3 BCAS2 BCCIP BCL2L12 BEND5 BEX2 BEX5 BHLHE40 BHLHE41 BIRC3 BLOC1S2 BMAL1 BMP2 BMP7 BNIPL BPGM BRD2 BTG1 BYSL BZW1 C11orf68 C11orf96 C1orf116 C2CD4A C2CD4B C3orf52 C6orf132 CA10 CA3 CALML3 CALY CAPNS2 CASZ1 CCDC59 CCDC71L CCDC85B CCDC86 CCK CCNE1 CCNG2 CCNL1 CCNYL1 CCT2 CCT5 CD44 CDC42EP2 CDC42EP3 CDC42EP4 CDCP1 CDH1 CDH13 CDK17 CDKN1A CDKN1B CDKN2AIP CDKN2D CDR2 CDR2L CDT1 CEBPA CEBPB CEND1 CFAP210 CHAC1 CHD1 CHD2 CHEK1 CHIC2 CHML CHMP1B CILP2 CITED4 CKB CKMT1A CKS2 CLCA2 CLCA4 CLCF1 CLDN1 CLDN4 CLDN7 CLEC2B CLP1 CMC2 CNTF CNTN4 COBLL1 COL17A1 COL7A1 COQ10B COX5B COX7A1 COX7B CP CPAMD8 CPEB2 CPXM2 CRABP1 CRABP2 CRACDL CRIP1 CRKL CRLF1 CRTAC1 CRY1 CRYAB CRYBG1 CRYBG2 CSF3 CSRNP1 CSRP2 CTH CTSV CX3CL1 CXCL1 CXCL17 CXCL2 CXCL3 CXCL8 CYCS CYLD CYP1A1 CYP1B1 CYP27B1 CYP4F11 CYP51A1 CYSTM1 DACT3 DAPL1 DBF4 DBNDD1 DCC DCT DCUN1D3 DCXR DDIT3 DDIT4 DDIT4L DDX21 DDX3X DEDD2 DENND2C DENND5A DGCR6 DIAPH1 DLL4 DMRTA2 DNAJA1 DNAJA2 DNAJB1 DNAJB11 DNAJB4 DNAJB5 DNAJB6 DNAJB9 DNTTIP2 DPM1 DRAP1 DSC2 DSC3 DSEL DSG1 DSG2 DSG3 DSP DUSP14 DUSP5 DUSP6 DUSP7 DYNC1LI1 EDAR EEF1A2 EFHD1 EFHD2 EFNA3 EFNB1 EFNB2 EGF EGLN3 EHD1 EHF EID3 EIF1 EIF1B EIF2AK3 EIF4A2 EIF4A3 EIF4E EIF5 ELF3 ELK3 ELL ELL2 ELL3 ELOVL5 EMC6 EMD EMP1 EMP2 EPGN EPHA2 EPHB1 EPHB3 EPOP EPPK1 EPS8L1 ERICH5 ERO1B ERRFI1 ESRP1 ETF1 ETS1 EVA1A EVPL EZH2 EZR F3 FA2H FABP5 FAM110C FAM222A FAM53C FAT2 FBXO2 FBXO30 FBXW7 FCGR2A FEM1C FERMT2 FGF2 FGFBP1 FGFR3 FKBP4 FKBPL FLRT3 FOSL1 FOXO3 FOXP2 FOXQ1 FSCN1 FTH1 FTL FXYD3 G0S2 G6PD GABPB1 GADD45A GADD45B GADD45G GALNT9 GALR2 GAP43 GARIN5B GBE1 GCC1 GCH1 GCLM GDF15 GDF9 GEM GHITM GJB2 GJB3 GJB4 GJB5 GJB6 GJB7 GLA GLYATL1 GLYATL2 GNA13 GNAI1 GNL3 GOT1 GPHA2 GPR3 GPR61 GRB10 GRB7 GRHL1 GRHL3 GRID1 GRPEL1 GSPT1 GTF2B GTF2F2 GTPBP4 H1-10 H1-2 H1-4 H2AC16 H2AC18 H2AC25 H2AX H2AZ1 H2BC15 H2BC18 H2BC21 H2BC26 H3-3B H4C3 H4C8 HABP4 HAPSTR1 HAUS2 HAUS8 HBEGF HCAR2 HCAR3 HDAC5 HDGF HDX HES1 HIF3A HIGD1A HILPDA HK1 HK2 HLX HMCES HMGA1 HMGCR HMGCS1 HMOX1 HNRNPAB HNRNPF HNRNPH3 HPCAL1 HSD11B1 HSD17B8 HSPA14 HSPA1A HSPA1B HSPA2 HSPA4L HSPA5 HSPA9 HSPB1 HSPE1-MOB4 HSPH1 ICAM1 ID2 IDH3A IDI1 IER3 IER5 IFFO2 IFIT2 IFITM10 IFRD1 IGLON5 IL11 IL1RN IL20RB IL23A IL6 ILF2 ILRUN ING1 INHBA INSIG1 INTS6 INTS6L IPMK IRAK2 IRF1 IRF6 IRS2 IRS4 ISCA1 ISOC1 ITPKC ITPRIP IVNS1ABP JAK1 JMJD6 JPT1 JUND KATNA1 KBTBD2 KBTBD8 KCNE4 KCNJ2 KCNK1 KCTD4 KCTD9 KDM3A KDM6B KDM7A KHDC4 KHDRBS3 KIAA0513 KIF1A KIF21A KLF10 KLF11 KLF16 KLF5 KLF9 KLHL15 KLHL21 KPNA2 KPNA4 KRT12 KRT13 KRT14 KRT15 KRT16 KRT17 KRT24 KRT3 KRT4 KRT5 KRT6A LAD1 LAMB3 LGALSL LIF LMNA LMO4 LONRF3 LPXN LRATD1 LRIF1 LRRC8A LRRFIP2 LRRN3 LSAMP LURAP1L LUZP1 LY6D LYAR LYPD3 MAD2L1BP MAFF MAFG MAL2 MALL MANF MAP1A MAP1B MAP1LC3B2 MAP2 MAP2K1 MAP3K8 MAPK6 MAPRE1 MARCKSL1 MARK1 MARS2 MAT2A MCHR1 MCL1 ME1 MED26 MEIS1 MEX3A MEX3B MFSD2A MIMS1 MLF1 MLLT11 MMP3 MN1 MOAP1 MPC1 MPC2 MPZL2 MRGPRX3 MRPS24 MSMO1 MSX1 MSX2 MT1X MT3 MTFP1 MTHFD2 MTHFD2L MTSS1 MUC15 MUC16 MUC21 MUC22 MXD1 MXRA7 MYC MYH14 N4BP3 NAA50 NAB2 NAMPT NDRG1 NDUFAF4 NDUFB9 NECTIN4 NEDD4L NEDD9 NEFH NEFL NEFM NES NET1 NFE2L2 NFIL3 NFKB2 NFKBIA NFKBIB NFKBID NFKBIE NFKBIZ NGDN NKAPL NKX3-1 NOB1 NOCT NOG NOLC1 NOP16 NOP2 NOS2 NOVA1 NQO1 NR1D1 NR4A2 NR4A3 NRARP NRIP1 NRIP3 NTRK2 NUDT11 NUDT15 NUFIP1 NUP153 NUP62CL NXF1 NXT1 ODC1 OPCML OR2H2 OSER1 OSGIN1 OTUB2 OTUD1 OVOL1 PARD6B PATE2 PAX6 PCDH1 PCF11 PCP4L1 PCSK5 PDCD4 PDK4 PDXP PEDS1 PEG10 PEG3 PELO PERP PFDN2 PFKFB3 PFKFB4 PGAM1 PGD PHF13 PHF23 PHLDA1 PHLDA2 PIM2 PIR PITHD1 PKP1 PKP3 PLA2G2A PLAUR PLCH2 PLIN2 PLIN3 PLPP1 PLPPR5 PMAIP1 PNMA8B PNP PNPLA8 PNRC1 POF1B POLE3 POLR1E POLR1G PPIF PPM1D PPP1R14C PPP1R15A PPP1R15B PPP1R18 PPP2CA PPP3R1 PPP4R3A PPTC7 PRDX1 PRELID3B PROM2 PRRG4 PRRX1 PRSS8 PSAT1 PSMD2 PSME3 PSME4 PTGS2 PTN PTP4A1 PTTG1 PTX3 PVALB PYCR1 PYGO2 RAB1A RAB21 RAB32 RAB33A RAB38 RAB3A RAB5IF RAB8B RAB9A RABGEF1 RAC3 RAET1G RAI2 RALYL RAN RAP2B RASD1 RASGEF1B RASSF1 RASSF8 RASSF9 RB1CC1 RBBP6 RBM8A RBP7 RCOR1 REL RELA RELB RELT RFXAP RGMA RGS16 RGS4 RHEB RHOB RHOF RHOV RHPN2 RIPK2 RIPK4 RIT1 RLF RLIM RND3 RNF103 RNF11 RNF113A RNF114 RNF122 RNF138 RNF19B RNF39 RNF6 RP2 RPAP3 RPL22L1 RPS26 RPS6KA5 RRAGD RRAS2 RRM2B RSBN1 RSRC2 RUSC2 RYBP S100A14 S100A16 S100A2 S100A3 S1PR3 SACK1A SACK1B SASH1 SAT1 SBDS SCAND3 SCEL SCML1 SDC1 SDC4 SDCBP SDCBP2 SDE2 SDF2L1 SDHA SEC24A SELENOK SEMA7A SERP1 SERPINB2 SERPINB5 SERPINE1 SERTAD1 SERTAD2 SERTAD3 SERTM1 SESN2 SFMBT2 SFN SFPQ SGK1 SH3GL3 SIRT1 SIX4 SLC15A4 SLC16A1 SLC25A33 SLC25A44 SLC38A2 SLC39A14 SLC41A1 SLC4A7 SLC7A1 SLC7A11 SLC8A3 SLCO3A1 SMAGP SMN2 SMOX SMTN SMURF2 SNAI1 SNAPC1 SNIP1 SNRPB SOCS1 SOD3 SOWAHC SOX15 SOX7 SOX9 SP4 SPAG9 SPARCL1 SPINK5 SPRR1B SPRR2A SPRY2 SPSB1 SPTY2D1 SPX SQLE SQSTM1 SRF SRSF2 SRSF3 SRXN1 ST14 STC1 STIP1 STK26 STX11 STX3 SULT2B1 SYAP1 SYT8 TACR2 TACSTD2 TAF13 TAF4B TAF7 TALDO1 TBCC TCEA3 TCEAL2 TCEAL6 TCP1 TENT5A TENT5B TFAP2A TFAP2C TFE3 TFG TGFA TGIF1 THOC6 TIAM1 TICAM1 TIFA TIGD3 TIMM17A TIMM23 TIPARP TMED5 TMEM102 TMEM107 TMEM11 TMEM132C TMEM40 TMEM74B TMOD1 TMPRSS11D TMPRSS4 TNFAIP3 TNFRSF10A TNFRSF10D TNNI2 TNS4 TOB1 TOB2 TOPORS TOR1AIP1 TOX4 TP63 TPPP TPPP3 TRA2B TRIB1 TRIM16 TRIM29 TRIM36 TRMT10C TRPV3 TSC22D2 TSC22D3 TSPYL2 TUBA1C TUBA4A TUBB2A TUBB4B TUSC1 TWIST1 TWNK TXLNG TXN TXNRD1 U2AF1 UAP1 UBAP1 UBC UBE2D1 UBE2D3 UBE2M UBE2N UBE2S UCHL3 UCN2 UCP1 UFM1 UGDH UNC5B UPK1B UPK3BL1 UPK3BL2 UQCC4 UQCRB UQCRC1 UQCRFS1 UQCRH USP10 USP2 USP38 UTP18 VAPA VAT1L VAV3 VBP1 VDR VEGFA VPS37B WASF3 WBP11 WDR43 WDR47 WEE1 WNT11 WTAP XBP1 XDH XKR9 YAF2 YARS1 YPEL5 YRDC YWHAG YWHAQ YWHAZ YY1AP1 ZBTB2 ZBTB21 ZBTB43 ZBTB7B ZBTB9 ZC3H12A ZEB1 ZFAND2A ZFAND5 ZFP36L1 ZFP37 ZFP91 ZNF143 ZNF165 ZNF223 ZNF281 ZNF296 ZNF304 ZNF367 ZNF385D ZNF503 ZNF574 ZNF593 ZNF597 ZNF614 ZNF622 ZNF703 ZNF750 ZNRD2 ZPR1 ZSWIM4

Column: 41598_2023_Article_35468.nxml--Ensembl_Gene_ID
Caption: log2 fold changes between FECD and control samples, are shown in Tables 3 and **4**  Top 50 downregulated protein-coding genes in the corneal endothelium of patients with Fuchs endothelial corneal dystrophy (FECD) compared to non-FECD controlsH2AC18KRT12KRT5SFNCRABP1CXCL8KRT14CRTAC1AKR1B10DSG3GJB2SERPINB5CXCL1KRT15KRT3DSC3FGFBP1TACSTD2HMOX1CLDN4AQP3CXCL2CTSVPOF1BIL6DSG1KRT13ELF3SERPINB2NEFLNECTIN4EHFAREGERICH5H2AC16HCAR3PMAIP1TRIM29C2CD4AHCAR2CRYBG1DSC2S100A14ALDH3A1GJB6CKS2LAMB3FOSL1UPK1BSERTM1
Genes (49): AKR1B10 ALDH3A1 AQP3 AREG C2CD4A CKS2 CLDN4 CRABP1 CRTAC1 CRYBG1 CTSV CXCL1 CXCL2 CXCL8 DSC2 DSC3 DSG1 DSG3 EHF ELF3 ERICH5 FGFBP1 FOSL1 GJB2 GJB6 H2AC16 HCAR2 HCAR3 HMOX1 IL6 KRT12 KRT13 KRT14 KRT15 KRT3 KRT5 LAMB3 NECTIN4 NEFL PMAIP1 POF1B S100A14 SERPINB2 SERPINB5 SERTM1 SFN TACSTD2 TRIM29 UPK1B

Column: 41598_2023_Article_35468.nxml--Gene_Symbol
Genes (50): AKR1B10 ALDH3A1 AQP3 AREG C2CD4A CKS2 CLDN4 CRABP1 CRTAC1 CRYBG1 CTSV CXCL1 CXCL2 CXCL8 DSC2 DSC3 DSG1 DSG3 EHF ELF3 ERICH5 FGFBP1 FOSL1 GJB2 GJB6 H2AC16 H2AC18 HCAR2 HCAR3 HMOX1 IL6 KRT12 KRT13 KRT14 KRT15 KRT3 KRT5 LAMB3 NECTIN4 NEFL PMAIP1 POF1B S100A14 SERPINB2 SERPINB5 SERTM1 SFN TACSTD2 TRIM29 UPK1B
